Paper: PMC8633282
Source: Rummagene, which extracts columns of genes from supplementary tables. Genes are given as human symbols even where the study used another organism, and not in the table's order.

Column: 41431_2021_Article_933.nxml--Consanguinity
Genes (11): ARSA EDNRB GJB2 MEFV NDUFAF6 NIPAL4 NTRK1 SPG11 STRA6 TYR VARS1

Column: 41431_2021_Article_933.nxml--Gene_Transcript
Genes (10): ADGRV1 AR COL7A1 CPLANE1 GM2A KCTD7 PAX3 PYGM RNASEH2C SGSH
